Paper: PMC8207004
Source: Rummagene, which extracts columns of genes from supplementary tables. Genes are given as human symbols even where the study used another organism, and not in the table's order.

Column: eaht-36-1-e2021001.nxml--Formulatio_Code
Caption: spreadability with occlusiveness. The prepared gels were stable with no signs of phase separation (**Table 3**)  Characterization parameters of various formulationsF1F2F3F4F5F6F7F8F9F10F11F12F13F14F15F16F17F18F19F20
Genes (11): F12, F3, F7, F2, F9, F5, F10, F11, MAMLD1, ATP5PF, F8
